Gene lists read by software from the paper's tables and supplementary files (Rummagene). Names were converted to human gene symbols, whatever the organism studied; row order is not kept.

Genes (159): H2AC13 JAK2 IFNGR1 VDAC1 VPS4B TNFRSF10B IFNA4 CAMK2G RNF31 CAMK2A H2AC11 IFNA16 H2AB3 TICAM1 FAF1 TRADD SLC25A31 TRAF2 TICAM2 EIF2AK2 H2AC16 CHMP7 CYLD CAMK2B TYK2 CHMP2B TNFRSF1A RNF103-CHMP3 SMPD1 IFNAR2 IL1B STAT4 IFNA2 CAMK2D FTH1 SLC25A5 H2AB1 PLA2G4C H2AC1 VDAC3 BAX PYGL GLUD1 IRF9 H2AC12 STAT3 BIRC2 PGAM5 CASP8 CHMP3 VPS4A H2AC21 CHMP1A TRPM7 JAK3 FADD BCL2 PYGM SHARPIN CHMP5 PYGB CASP1 H2AZ1 USP21 TLR4 IL1A PLA2G4A RIPK3 HSP90AB1 SLC25A4 RIPK1 H2AC15 MLKL H2AC20 TRAF5 CHMP2A IFNGR2 CYBB MAPK9 FAS IFNA6 CHMP1B ALOX15 TNFSF10 H2AC19 SPATA2 FASLG IFNA1 PPIA IFNAR1 H2AC18 IFNB1 MACROH2A1 H2AC17 CAPN1 H2AC4 TNFAIP3 RBCK1 IFNA13 NLRP3 STAT2 IFNA7 XIAP IL33 AIFM1 PPID HSP90AA1 BIRC3 BID H2AJ H2AC25 PYCARD FTL IFNA8 PARP1 IFNG DNM1L PLA2G4B PLA2G4F H2AZ2 SPATA2L VDAC2 PLA2G4D CFLAR STAT6 STAT5B STAT1 CHMP6 H2AC7 JMJD7-PLA2G4B IFNA21 CAPN2 HMGB1 H2AB2 IFNA17 ZBP1 JAK1 GLUD2 SLC25A6 CHMP4A IFNA10 H2AC8 GLUL H2AX PLA2G4E MAPK10 MACROH2A2 IFNA5 IFNA14 TNFRSF10A CHMP4B MAPK8 TNF SQSTM1 H2AC14 CHMP4C H2AC6 TLR3 STAT5A
Column: medi-102-e35311-s001.xlsx-Sheet1-Necrotrophic_apoptosis_gene_set_from_the_Kyoto_Gene_and_Genome_Pathway_Database

Paper: PMC10545256
